Source: Rummagene, which extracts columns of genes from supplementary tables. Genes are given as human symbols even where the study used another organism, and not in the table's order.

Genes (139): EPN2, ZNG1E, COA8, COQ8B, AMPD2, R3HDM1, ATP6V1H, LUC7L2, NRCAM, EHBP1, MYO18A, ENSA, SEPTIN4, DPP7, RTN4, MSI2, AP2B1, ABI2, MDC1, MAPK9, ATG13, NAXD, KLC1, MED25, RNF31, TOLLIP, USP48, CHURC1-FNTB, TCF25, PPP2R5C, CNOT8, XAF1, PLEC, FOXK2, USP34, CLTA, FAM120AOS, KIF22, DOCK9, ZNF655, KIF1B, NMRAL1, ABCB6, RELL2, MACF1, TTC19, PCCA, CLIP2, DTYMK, RAB6A, PPA2, C19orf47, BRD2, DLG4, CRYZL1, EMP1, SEC31A, RALY, NSUN2, DMPK, OGDH, CHID1, FZR1, ZNF664, MYBPC1, TNIP1, WNK1, CHURC1, MAPK10, LEPROT, PCBP2, FTO, SERF1B, SKA2, VGLL4, RAD51C, FYN, GIT2, P2RX4, ANGPTL4, AIMP2, NCOA4, TMEM14B, DENND2B, LETMD1, ARHGEF11, GNAO1, PSPC1, ALKBH3, AP1G2, ASPH, SNED1, TM2D3, THOC2, GOLGA4, HNRNPL, APP, CNOT9, SEPTIN7, FAM228B, SUGT1, ADGRG1, PRRT2, PFDN6, USF2, CLPTM1L, SLC44A1, BRF1, NOP16, RNF166, SNX19, CIBAR1, PSMA1, LSS, UBE2E3, NFE2L2, MGRN1, UGP2, ANK3, PRMT7, ETF1, DNM1, ANK2, GPM6A, ABR, BMP7, ENOPH1, HERC2, PTPRZ1, XPO6, ANKH, ALDH1L1, WARS1, SLC2A3, RPH3A, PRPF40B, SMARCA4, WDR41, NDRG4
Column: 13059_2021_2259_MOESM6_ESM.xlsx-Neojunctions_of_Recurrent-Gene_Symbol
Caption: in neoplastic cells and were present in extracellular domains (Fig. 3c, d; Additional file **6**)  Additional file 6: Table S5. Annotated lists of GBM-specific neojunctions derived from in-house data analysis

Genes (92): EVL, HEXA, WNK1, PSMC4, UGP2, CEBPZOS, ADGRG1, PTPRZ1, MYO18A, SAPCD1, CYTH1, SRSF11, KAT7, DGKZ, MARK4, GOLGA4, KLC1, NADK2, RNF167, ACTR3B, ENOPH1, SERF1B, ARHGEF11, STYXL1, ATP6V1H, MSI2, NFYB, CLIP2, DYNC1I2, ADSL, SKA2, PRPF40B, ABCB6, SLC44A1, CCT4, ERCC1, ASPH, ZMYND8, ABI2, DPP7, LUC7L2, RAB6A, FAM228B, RALY, VGLL4, FZR1, MEIS3, CPNE1, RAB5C, TPST1, EMP1, RELL2, APP, COA8, XPO6, ARPP19, CRYZL1, SEC31A, BRD2, GPM6A, NRCAM, CLPTM1L, WSB1, LEPROT, PPP2R5C, ANK3, MAP2K3, OGDH, GNAO1, NCAM1, COQ8B, WDR41, PSPC1, MAPK9, FAM120AOS, CCNT2, CIBAR1, PPME1, PCBP2, CAMK2B, MACF1, SMARCA4, DNM1, FAT1, RBFOX2, CHID1, CCNH, PARP6, DOCK9, SMN1, KIF1B, EPB41L2
Column: 13059_2021_2259_MOESM6_ESM.xlsx-Neojunctions_of_Primary-Gene_Symbol

Genes (521): LGALS3BP, SEMA5A, UNC5B, NAGPA, AXL, TNXB, LDLR, HLA-A, ICAM1, CELSR1, ADGRL2, APLP1, KLRG1, PLXNB2, SLC23A2, CELSR2, TXNDC15, PTTG1IP, EMILIN1, HLA-DQB1, TMED9, SLC29A4, TM2D3, COL6A3, RPN2, CADM4, SUSD2, TNFRSF21, NOTCH1, LAMA3, NECTIN3, ADGRA3, PI16, MFAP5, PLXDC1, LUM, TIGIT, ATP1A1, PTPRA, HLA-DPB1, OLFML2A, CD163, NECTIN2, RNF13, MAN2B2, CNTNAP1, PLXNC1, CD63, NOMO3, SCN2B, CACNA2D2, PLXNA3, VDAC1, PTPRS, BCHE, PCDH1, DDR2, CCDC80, DMXL2, BCAN, TFRC, TPBG, IGSF1, ARSF, C4A, TMED4, FGFR1, IL17RD, DCBLD2, ST3GAL4, ADAM17, NXPH4, RHBDF2, TYRO3, SLC44A1, GDF15, BGN, TF, TMX3, ITGB1, ITGAE, TMEM87A, NLGN1, TMEM132E, EPHA5, FAM174B, IL1RAP, UGT8, IL17D, CDH2, FSTL1, PDCD1LG2, CDON, HEPACAM, LMAN2, ROR2, GPC1, TNC, NTNG1, ALCAM, IL6ST, PLAU, NEGR1, CADM3, ADGRG1, ADGRG2, HPX, SPPL2A, TMEM25, LRP1B, LOXL4, TMEM9, DPP4, GFRA2, RET, PLXNB3, ATP6AP1, CMKLR1, CD59, PTK7, CD74, HLA-DRA, ICAM5, ADGRE2, CANX, VCAM1, DCT, ELFN1, CLU, LAMC1, LRP1, ABCB1, CD14, CXCL16, LRP4, CXADR, IL13RA1, CD200, ICOSLG, ESAM, CD101, CADM1, LOX, ACHE, NT5E, HMCN1, GPNMB, EVI2A, DPEP1, SPRING1, EPHB2, ADAM12, NCLN, NCAM2, PTPRC, SLC2A1, CPD, NEU1, IGF2R, CA12, F2R, THY1, EPHB1, ENO1, OLFM1, LAMA2, IGDCC4, SLC4A7, COL1A2, PTPRD, CD164, PLAT, CNTN1, NRP1, IL13RA2, NOTCH2, DGCR2, NTM, ALPL, TMEM132A, MMGT1, ADORA1, M6PR, HLA-DQA1, QSOX2, ENPP3, MUC4, PTPRF, CDH3, FAT1, CSPG5, NPTX2, ROBO1, LTBP3, VWF, PILRA, SORCS2, SEMA7A, LRFN1, HLA-DQA2, IFNAR1, ITIH2, ADAM19, LPAR5, ABI3BP, SELPLG, FAP, IGSF3, NUP210, NELL1, CDH19, SLC39A6, EPHA3, LRRN1, LRP5, TNFRSF11B, MFAP3, GRID1, THSD7A, PGAP6, ZDHHC5, GPM6B, PRNP, PTGFRN, PLXNA4, LMAN2L, ACE, LTF, SLC9D1, FRAS1, APOD, IGFBP3, SLCO2A1, PLTP, ITGB5, CDH4, NRP2, CACNA2D1, HSPG2, TCTN2, CALR, BST2, STS, FCGR2B, GABRA2, F3, TLL2, LRRC4B, FAM171A1, EFEMP1, CALCRL, ITGB6, BACE1, CLEC2D, CTSD, C3, MEGF8, DLL3, TNFRSF14, IL2RA, CD44, KIRREL1, TMX4, FGFR2, COL14A1, MICA, FN1, NPTN, NCAM1, CLEC5A, TTYH3, PODXL2, TNFRSF11A, RNF149, PLXNB1, PXDN, ANGPTL2, ANTXR1, OLFML2B, ATP1B3, KIT, PTPRB, COL1A1, PLXND1, CLEC12A, IL17RB, NCSTN, CACHD1, LAMA1, INHBE, RAMP3, TGFB1, APLNR, EPHA4, SIGLEC1, IGF1R, FKRP, CD109, SGCE, BSG, EXTL2, SERPINE2, FNDC5, PRSS23, TFPI, ACVR1, GRN, PIGT, FREM2, C1orf159, LAMB2, FGFRL1, GPI, CREG1, ACVR2A, THSD1, COL6A1, P2RY8, TGFBR3, SEZ6L2, ITGA7, SLITRK3, SORCS1, LAMP2, COL11A1, CDH13, SLC46A1, COL5A2, MPZL1, FCGRT, CPM, CD276, SERPINI1, P2RX7, LTBP1, GPC5, CDH11, EGFR, IGLON5, CD58, SORL1, CD4, TM2D1, FAT3, VTN, ULBP2, SMO, SIRPA, DCHS1, DNER, GNPTG, A2M, SLITRK2, NECTIN1, EMILIN2, AGRN, PLXNA2, POSTN, AHSG, APLP2, MERTK, JAM3, FCGR1A, SLC39A14, MFAP3L, CD86, GLG1, SCARA5, CRB2, SDK2, YBX1, NEO1, AEBP1, SCNN1D, PROM1, CD68, CASD1, IGSF8, APOH, NRCAM, ITGA6, HNRNPK, CRLF1, EDNRA, SLC12A9, MRC2, CHL1, ADAM15, ADAM10, EPHB4, CLDN12, CDH10, ADAM9, ITGA2, OPCML, COL6A2, CHGA, FLT1, NPC1, TM9SF3, GPR107, GFRA1, TTYH2, SLC3A2, HLA-DPA1, CD1D, SORT1, HLA-DRB1, OLR1, MDGA1, BCAM, IFNGR1, MFAP4, ADGRA2, GRIK3, HLA-C, NTRK2, ITGA11, ADAM22, MOXD1, CDH6, RNF130, GPC4, CELSR3, RPN1, NID2, ITGB4, ITGAV, SLC39A10, BTD, DYNC2H1, SEMA4C, LAMP1, SLC7A5, BMP1, ITFG1, WNT5B, PLAUR, ERBB2, PTPRK, COL5A1, TIMP1, LSAMP, GALNT1, CDH8, COL7A1, ACP2, TLR3, MET, VNN1, TMEM87B, CALU, CD47, CD27, ERBB3, C11orf24, PMEPA1, VCAN, SSR1, DPP7, LAMA4, BTN3A3, SUSD1, JAM2, TMPRSS5, EFNB3, NTRK1, BTN2A1, STIM1, MMP13, PTPRZ1, ADGRL4, NFASC, HLA-DRB5, PTPRJ, SEMA4B, CSPG4, PODXL, ECE1, ITGA3, ITGA1, FCGR3A, IL2RG, CRIM1, SSR2, IL27RA, SGCB, SLC14A1, TNFRSF1A, CYTH1, F13A1, FLRT1, CP, CAPNS1, SCARB1, VNN2, MELTF, PTAFR, ACTN1, MSLN, GRIA2, COL3A1, ELAPOR2, NLGN2, ITGB8, NTRK3, HLA-B, OSTM1, LAIR1, ELFN2, SIGLEC10, SEMA3A, NLGN4X, ANGPTL4, DAG1, PCDH15, OLFML3, COL5A3, CNTFR, UNC5C, SEMA6B
Column: 13059_2021_2259_MOESM4_ESM.xlsx-Sheet1-Gene_Symbol
Caption: a variety of neojunctions that are specifically expressed by GBM neoplastic cells (Additional file **4**)  Additional file 4: Table S3. GBM-specific neojunctions derived from public data analysis

Genes (355): SCN1A, LILRB4, CTTN, NOC2L, SMCHD1, RPS27L, TLE4, RBL2, RGN, ZNF529, ATPAF2, KRIT1, ZNF236, SDCCAG8, CCDC88A, FPGT-TNNI3K, CHL1, AUTS2, TRAPPC9, AGO3, PSMD4, UNG, LONP2, UBE2E1, SDHA, SLC2A1, VAPB, SCAF8, ILF3, ANKRD36, ZNF511-PRAP1, MKI67, HMGXB4, NRCAM, JAK1, SORBS1, CREB1, SLC6A8, FBN1, CFL1, SLC4A10, IFT81, BAG1, BBS9, CDC34, STX2, HAUS5, LSM4, STIM1, BLTP1, DUT, SRGAP2B, ACLY, TRIO, ARHGEF9, GYG2, C22orf39, PRDM5, KDM2A, CLPTM1L, PPP4R1, REPS2, DIP2C, OCRL, CBX3, NAALAD2, NRG4, ALYREF, SLC35B3, ATIC, FRYL, FLNC, KIF3A, DLEU7, ELF2, DPYSL2, KIDINS220, LRRC47, ZMIZ2, DDX10, SENP1, SHISA5, MR1, BANP, MRPS35, APLP1, ATP1B1, TBC1D9B, PEDS1, TMEM50B, CCDC7, PACSIN2, PIK3R1, EIF4G3, ANP32B, SNX2, IFT88, TMEM263, ACTN2, MTX3, CACNA1G, IMMT, SLMAP, FARP1, NOMO3, SLC41A1, RFC1, PTMS, PALM, MYO19, ATR, GPATCH2, NFAT5, NOP53, MANBAL, UNC13B, PTPN9, RPL37A, HNRNPA2B1, ATP2B1, FOXK2, ULK4, TBCK, ARPC1B, UNC5B, FEZ1, ITGB1, BPTF, DDB1, ELP1, NFE2L2, ATL1, RBM22, ZGRF1, CPLANE1, MYSM1, PSMD8, ATG13, MBTPS1, RASSF2, GK, TMEM63B, ACTN1, MARCHF8, NBPF1, DAD1, SEMA4D, SH3KBP1, MAST3, EML4, ARHGAP17, ERC2, RGPD5, CCP110, CAMKK2, RSRC1, ACTR10, SMARCA2, HNRNPM, RTEL1, SSR2, HNMT, SF1, NEDD8-MDP1, LARS1, NBPF8, DLG3, ZNF83, ABLIM1, MON2, AHI1, PGAP1, LRPPRC, PPFIA4, KCNH3, OPTN, UPP1, BRSK2, USP54, AP2A1, ADH5, UBN2, CDHR2, TET3, DDX6, LARP7, RNF115, EIF2S1, EIF3L, CNTNAP3, LRP12, KIF13B, FZR1, CTXN2, AK3, RPL7L1, PIP5K1B, MTCH1, SRRM1, LRRC27, BRD4, EAF2, SPTAN1, NAIP, CNOT1, NBPF14, ESD, TCERG1, IKBKB, TMOD1, NCOR2, RSPRY1, RPL29, GULP1, SETD9, CFAP36, ERCC5, SOX6, ADGRB3, KIAA1217, BRD9, ATP6V0A1, ANGEL2, IFFO1, EIF2B2, KRI1, CAMK2D, USP36, GKAP1, TUT7, NXT2, MYH9, PTPRO, LHFPL4, PTPRU, MAGED4B, DPY19L2, CTNNBL1, NPIPA8, DCAF10, DCTN4, SLC44A2, TNRC6A, PCYT1B, JADE2, LDAF1, LDB3, ZZEF1, PKD1, DOP1A, HECW2, CACNA1C, USP28, MARCHF7, ARCN1, RALY, MS4A7, MRPS27, FAM120B, TMEM260, SLC20A2, CTTNBP2, DNAJC11, AGAP5, EPB41L2, MICU3, ANKMY2, ADGRB2, ERCC1, RBM38, CAPZA2, FAF1, ANKRD36C, FBXO42, EXOC4, DRAM2, DNMT1, SH3PXD2A, ZNG1A, UQCRB, SMG6, DROSHA, MED23, GRK4, NISCH, RASSF5, EHMT1, TPP1, FEZ2, CALM2, DFFB, PPP1R2, RNASET2, HEMK2, RGS12, OS9, DECR1, SRRT, PKP4, CTNNA1, BCR, HIRA, SORBS3, ATP6AP1, VPS41, ZC3H14, KCND3, SNX4, GTF2E2, THAP6, AGAP4, SIK3, TRAPPC2, SCFD1, RARS2, PHF2, DYRK4, SLC3A2, NBR1, SRCIN1, IVD, LRRC37A, PPIL1, BEST3, RYR3, DNAAF4, TIA1, C2orf92, PDLIM5, KREMEN1, TALDO1, PDGFC, NXF1, RGL1, KIFAP3, AGAP2, BOD1, NKTR, PARP9, MAP4K4, DCUN1D2, IGFN1, RIMKLA, PRPF8, INPP4B, STPG1, PLOD1, LRRC7, MAP3K4, AKAP7, LAIR1, BROX, AGAP1, LEPROTL1, TIMM21
Column: 13059_2021_2259_MOESM3_ESM.xlsx-Sheet2-Gene
Caption: AS events whose PSIs variably loaded principal component one revealed growth-factor signaling (e.g., PDGFRB, PIK**3**)  Additional file 3: Supplementary figures. Supplementary figures and legends

Genes (21): NCAM1, ATP6V1H, RELL2, XPO6, NADK2, GNAO1, DPP7, SLC44A1, SMARCA4, RNF167, GOLGA4, LEPROT, SRSF11, FAT1, RBFOX2, ASPH, CAMK2B, PARP6, WSB1, MAPK9, ADGRG1
Column: 13059_2021_2259_MOESM7_ESM.xlsx-primary-Identity; 13059_2021_2259_MOESM7_ESM.xlsx-primary-Gene_symbol
Caption: patient from the associated RNA-seq data (Fig. 4a; “Materials and methods” section; Additional file **7**)  Additional file 7: Table S6. Putative neojunction-derived neoantigens and HLA serotypes

Genes (33): XPO6, PSMA1, MAPK9, LETMD1, DLG4, SMARCA4, NDRG4, P2RX4, AIMP2, R3HDM1, ENSA, LEPROT, MED25, DMPK, ASPH, PRRT2, ATG13, SLC2A3, PFDN6, GNAO1, RELL2, PRMT7, CNOT9, GOLGA4, SLC44A1, RPH3A, CLTA, HNRNPL, ATP6V1H, SNED1, BRF1, NSUN2, GIT2
Column: 13059_2021_2259_MOESM7_ESM.xlsx-recurrent-Identity; 13059_2021_2259_MOESM7_ESM.xlsx-recurrent-Gene_symbol
Caption: patient from the associated RNA-seq data (Fig. 4a; “Materials and methods” section; Additional file **7**)  Additional file 7: Table S6. Putative neojunction-derived neoantigens and HLA serotypes

Genes (493): ZMYND11, GOLGA8Q, FAT1, METTL3, CHORDC1, GOLGA2, PRRC2C, MRRF, GRIA2, ZCCHC17, ZNF83, C1orf52, SIDT2, ATXN1, ABLIM1, BCAS1, IVNS1ABP, MCM7, SH3D19, NBPF19, DLGAP1, ARHGEF3, USP54, R3HDM2, ANAPC2, OSGEP, PHC1, BAZ2B, NID2, CSNK1D, CHD1, ENKUR, RBM25, INPP4A, BBS5, NEO1, SUCO, NDRG2, RNASEH2B, SMAP1, LRP4, GUSB, APLP2, SNAP25, BIN1, NF2, ARAP2, CLIP2, AGFG1, ZC3H14, CLDND1, ARFIP1, EFHC1, PTPN23, PDLIM5, DLGAP4, SYNGAP1, KIF1B, BBOF1, TLK2, SHARPIN, BANP, SPTAN1, POLR2J3, RAPH1, DNAJC7, DNAJC10, COP1, BTN3A2, MLC1, SLC9A9, ST7, SSH2, MTA1, EPB41L3, CYP20A1, TSC22D1, ABI3BP, OLFM1, ZNF783, ITSN1, UFD1, DDX60L, PRPF40B, SLC4A7, BRD8, SCARA3, DST, GOLGA4, EI24, WASHC1, SPTBN4, ANKRD36, CLTB, TJAP1, EXOSC3, DCN, FRG1, MAPRE2, ZNF559, SYNC, MAPKAP1, NPIPB3, RPE, AGAP1, MTUS1, KLC1, EIF4G1, CDHR2, GPI, DBNL, PLEKHM2, NBPF14, VPS13D, ATP2B2, SORBS1, PARL, SFSWAP, YTHDC2, NPIPA7, PPP1R12A, SLC9A7, ZNHIT3, TCF20, VAMP1, LRRC37A2, MAP7D1, ZNF559-ZNF177, RUFY2, ZNF254, BBX, HIPK2, NFASC, EPB41, IFI6, R3HDM1, LRRC37A, PARP2, RPSA, WDFY3, TPM2, PPIP5K2, CERS5, LILRB4, AHNAK, ZNF655, SMARCAD1, FAM120B, NBPF9, LMO3, APEH, UCHL5, PRMT1, DCBLD1, ELN, CHN1, UBE2V1, COG4, WAC, TNRC6B, PTPRS, MTRR, MAP4K4, MAPRE3, WDR19, ASPH, KIF21A, MAGI1, DTNA, UBP1, GSN, UBE2D3, MON2, ETV1, INVS, EVI5L, C4A, RIMKLB, TMEM63B, U2AF1, CAPN7, MADD, BRWD3, ATAT1, SDCCAG8, WASHC2C, PTPRC, GTF2I, USP4, SRSF7, ZNF595, KIAA1586, NPIPA2, PRKACB, SLC25A25, FANCL, NBPF8, TPM1, SYNRG, NEK11, MTDH, VAMP7, ADD1, ELMO1, S100PBP, DENND1B, SLC12A6, HSP90AA1, CCP110, ZFP36, ATP6V1H, NRCAM, UBC, OSBPL9, SHTN1, SREK1, ZNF544, KCTD17, EPB41L2, C2CD5, PKP4, TJP2, HERC2, LRRFIP2, OGT, ANKRD11, CERT1, SNX19, RIF1, NBPF20, CAMSAP1, PTS, DHX30, VKORC1, CPEB2, NAPB, ZNF266, LSS, NSD3, ANKHD1, HBS1L, SFXN5, PNKP, RBM6, CHD1L, DNAJC2, ANKRD36B, TASOR2, BCL2L13, PFN2, CASP2, ADGRL3, TMX3, PTPMT1, GPM6A, MEST, MAGI2, G3BP2, NCOA3, THOC1, APC, NSUN3, ATP2B1, DOCK10, MACF1, PPP3CA, ARL17B, TOM1, ANKRD36C, WSB1, RGPD6, CDC42BPA, ERO1B, NFIB, ILK, MYO5A, PLEC, EYA2, IFT88, PPFIA1, IFI16, CD46, BCAN, NBPF1, PRKRIP1, PRUNE2, SLC44A2, PFDN1, GRB10, SECISBP2, AHI1, ALG9, NPIPB5, CADM1, NAV1, ZNF561, SEPTIN8, SLC12A2, KIF2A, PALLD, NBPF26, LIMCH1, NFIX, SUPT20H, TCF12, TRA2B, LTBP1, GSTM1, SRSF10, EPB41L1, ST3GAL3, ANK2, EXTL3, TJP1, SMARCD3, UHRF2, ZNF280D, SYNJ1, SCG5, ACACA, RAPGEF1, GSTK1, CHD8, TTC17, LUC7L3, FN1, PHLDB1, OGFR, OGDH, AP1G1, SRGAP2C, NASP, CIMAP3, GPATCH4, ARHGAP21, KLHL7, RNF220, TNS1, CAMK2B, AK1, ULK3, TNC, FNIP2, ZNF562, SANBR, REPS1, PDE5A, GABBR1, PGAM2, SMARCA2, ACIN1, RBMX, MSH2, RALGAPA2, B3GAT3, KANSL3, CSF2RA, ARHGAP10, ARHGEF7, SUN1, TPD52, NBPF11, SPART, NPR2, ATP2B4, NBPF15, VAV2, FGFR2, BMI1, ADGRL2, OSBPL6, ENPP2, ANK3, CNOT6L, NPIPA3, ARHGEF12, ADSL, NPL, MAGED4B, CASK, NT5C2, CELSR2, MEF2C, C1orf162, RASA4B, OPHN1, PPP2R2B, TRIO, VPS13C, NCOR1, STIM2, HMGN1, ABI2, UBR5, MIA3, FGFR1, MEAF6, DCTN1, RTN4, HTT, VAPB, RAD51C, AMBRA1, HNRNPA1, SLC7A6OS, AHCYL2, NCAM1, ARHGAP32, PIKFYVE, KIF1A, PSMA4, SCFD1, SKA2, RHOT1, CBLB, FBXO7, ZNF532, DYM, TRO, ADGRV1, STXBP4, SPDYE3, DLG1, PLEKHA4, PDE4DIP, FOS, DENND4A, PFKFB2, SIK3, DNM1, GNAS, DIXDC1, NEURL4, PTCH1, PDE6B, SYNM, ZNF721, CLASP2, UPP1, ANXA7, SLC30A6, ADGRB2, NBPF12, SYNE1, CCNL1, FLOT1, RCOR3, ZNF189, RBPMS, PTPRD, SLC8A1, ABHD12, SAT2, DHRSX, DLG4, NCAPD3, SRRM1, CTTN, SOBP, MAPK10, SCP2, ROBO1, TCERG1, FOXK2, COX20, SPAG9, CAMTA1, VAMP3, SEMA6A, PXDN, MICAL3, DENND2B, DMD, PBX1, FBXW8, SPEN, PLSCR1, ELP1, TP53BP1, NEK4, ITGA7, RCAN1, MAPK9, ZFYVE9, EGFR, KALRN, MYCBP2, MARK3, AGAP6, MPRIP, SRSF1, LEF1, MIF4GD
Column: 13059_2021_2259_MOESM8_ESM.xlsx-Figure_3-Gene_Name
Caption: greater than 10%, at the 95% confidence level (“Materials and methods” section; Additional file **8**)  Additional file 8: Table S7. Differential splicing test between primary and recurrent in-house GBM RNA-seq

Genes (744): CNNM3, TREX1, PHC2, ROBO1, EPCIP, METTL6, FRY, NPR2, COBL, IFT81, ACHE, METTL4, THOC5, NCOR1, ATXN2, MFSD6, TRIM9, MAT2A, MTA1, D2HGDH, ATRIP, NRBP2, UST, ARMCX5-GPRASP2, XRCC3, WWP2, RFNG, ZBTB35, MCF2L, ZDHHC8, AK4, ABLIM1, ABI1, ZMIZ2, SMAD5, AKAP6, ADCY4, FAM156A, SLC10A7, BOC, MAP3K7, PHYKPL, MLH3, PPP2R5C, RBM5, C3orf18, LCTL, RASGRP1, CGREF1, LRRC75B, PTPRM, ANK3, ATP6V0A1, MGRN1, SRGAP2, CASKIN1, SFI1, DMAC2L, CAMK2G, FAM221A, TCIRG1, MEN1, TEPSIN, R3HDM1, CADPS, SEC14L1, OGG1, MTERF4, MGAT1, SRSF11, SYNRG, SLC7A1, BRAT1, MIOS, ZNF83, PPIP5K2, RAP1GDS1, LRRC27, ABCC4, SEPTIN7, PGAP2, CHRDL2, ATL1, TRO, TNK2, HP, NPDC1, NPIPB5, LSS, VRK3, FLNB, SCLY, ETFDH, MTHFSD, CFAP126, BPTF, NRXN2, STAT2, RBM28, LIPE, PPFIBP1, SELENOO, ACTR3B, CREM, BTN2A2, VMP1, CLTB, KIF13A, ADGRB1, CHD2, NCDN, SPATA7, MAP2, NFIB, IGHMBP2, VPS29, DCTN1, ITGA7, RBCK1, RFX5, CSNK1E, TOE1, DLG4, TPM2, NAV2, NPIPA7, PABPN1, TUBGCP6, BIN1, TRIP4, TUBG2, ABLIM3, FCGBP, INSR, MAP2K7, RBFOX2, HNRNPA2B1, SULT1A1, MYH11, MAP3K10, AP4M1, SRSF6, SNCA, TNC, MICAL1, SEMA5B, GABBR1, NBPF14, COQ7, EPB41L1, LRP12, RPGRIP1L, DTNB, NFYA, FBXL6, MYEF2, PRKCB, NASP, SGSM3, PMCH, NBPF20, CYTH1, ACAD11, CPT1C, VCAN, BLOC1S6, PCMTD2, MARK3, CSGALNACT2, COG3, ATG13, PPP1R3F, OSBPL3, MADD, KCNAB2, CDC45, LIMK2, MAST3, SEC31A, RTN4, C2orf72, ABI3BP, RIC3, SHTN1, ANXA5, SLC39A12, MRRF, APBA2, GCFC2, AP1AR, ISOC2, PRG4, DMD, SCARF2, CADM3, ATG9A, SPTAN1, BRF1, TOR1AIP1, ZHX3, PIGQ, TTLL7, LDLRAD4, MAMLD1, PRPF40B, MAP3K12, MSMP, CPNE1, EPB41L3, ZNF548, TEAD1, CHTF18, ISLR, SETD5, FN1, SRRT, ZNF274, PCNX3, RNASEH2C, NCAM1, MXD3, OSBPL6, WSB1, CAMTA2, DGKZ, DIAPH1, LIME1, KIF21A, FSTL3, LRRC4B, MAGI2, TAOK3, PIGL, SH3GLB2, SGCE, SPATA33, MYO9B, ANKZF1, TCEA1, ACCS, SFSWAP, PPP1R16A, SYN2, CNDP2, DMPK, LSP1, SSBP4, TNS1, BAZ2B, GDPD2, MTMR11, OPTN, IGDCC4, SPATA20, CSGALNACT1, TNIK, MAN2C1, RAD52, MAPRE2, RFESD, ACAP3, GRIK2, SFXN5, POLG2, ADAM15, AMH, RASGRP3, KLC1, CAMKK2, KIDINS220, ADD1, XAF1, PACRGL, CCDC92, TAF6L, KIF5A, ZNF862, CRMP1, DGKG, TRMO, BRSK2, INPPL1, GPHN, PALM, IFT140, SNX21, SNCB, KIF1B, MYO1B, DDX60L, ACBD4, RSRC2, NOL3, TTLL3, MATCAP1, SERP2, SPC25, ADNP, ARIH2, CHKB, MAP3K7CL, UPF3B, SYNJ1, SMG7, ZNF211, INTS8, FGFR3, PDE1C, EAF2, CELSR2, FAM13B, DDHD1, ATG4B, TCEAL1, ZSWIM7, FOXM1, ZNF138, CTHRC1, LIMCH1, OPHN1, ABCC3, TRIO, PLAGL1, ATP5F1C, SNED1, SEH1L, HDAC10, SLC4A10, POSTN, SLC25A29, TSTD3P, BCL6, TCFL5, SMPD4, EXOC7, SLC25A14, TOP3B, TRIP12, ZNF84, TSEN54, HERC2, PDP1, DBP, RAD17, BMP1, LRRK1, GSTM2, GMIP, MYOM2, AMBRA1, JADE2, TNPO1, ASNS, SIRT2, CFAP68, PLPPR4, ARHGEF6, PDZD4, NCOA7, RUNDC3A, HYCC1, SLC27A3, RANBP10, RHPN1, IFTAP, HLCS, ZDHHC17, ARRB1, TCF19, UAP1, CHL1, CDK5RAP1, ARSJ, AHNAK, GLMP, MATR3, ARMCX5, ZNF577, ENDOG, THYN1, ZNF721, PRKAR1B, ARGLU1, GNAO1, ACADVL, NBPF12, SSX2IP, NBPF19, BCAR3, CBX5, CADM1, ZNG1B, RXYLT1, CHN1, FGFR1, TP53I13, PLCB2, ALCAM, DMAP1, SLC3A2, BSCL2, TMEM45A, DNM1, ITGB3BP, SPAG9, GGT5, NT5DC2, POC5, PARP6, MAPK8, ITGAX, B4GALNT4, PDE4A, PPIE, SFPQ, MAPK10, POLR2J2, IDUA, NAPB, BCAR1, SUN1, TSEN34, RTN1, AGAP2, FMNL3, SH3YL1, C1QTNF1, ANKRD9, CDH24, WBP1, INPP5F, TPD52L1, GPATCH2L, MEIS2, CMC2, CTTN, BLOC1S1, BCS1L, AGAP1, SMAD1, STK36, NLGN2, ECT2, SLC12A8, ACTN2, CHEK1, CGNL1, EGFLAM, TMEM50B, KAT2A, MBNL2, MRNIP, NOP56, TRPM2, KCTD9, UFL1, ABCB6, SLC6A6, IFIH1, RGS11, SLC25A37, ATG16L2, MRPL52, CNNM2, AOPEP, TMUB2, DMXL1, SREK1, SLC12A2, BMP8A, RASGRP4, ARSG, CDK12, CELSR1, ARFGAP1, RPRD2, MOV10, MALT1, UBA7, GGA1, ZFP1, MAPK8IP3, TEP1, U2AF1L4, SNX14, HAP1, ARAP3, RERE, STK32C, ANKRD10, TARS2, PICK1, ZNF273, NFASC, ADCYAP1R1, LOXL3, DOCK10, DHX30, SNRNP70, MEAK7, TEX30, RAI14, FAM228B, FRMD3, COL12A1, QTRT1, ZNF419, SLC25A36, PARP2, ERLIN1, LENG8, S100A13, TLN1, SPOUT1, TNPO2, HEYL, BCL2L2-PABPN1, TBP, LAMA5, SPHK1, YPEL3, CAMK2B, HDAC7, CNR1, MXRA7, GOLGA2, DST, VLDLR, ZNF783, IP6K2, LBHD1, C20orf96, DNAJA4, IFITM2, CCDC136, LINGO1, GGT7, SDCCAG8, PRRT2, RGS12, CBY1, CIRBP, INO80E, CERT1, TSPYL2, HEXD, ZNF677, DDR2, METTL22, OLFM1, SH3BP5, CPSF1, TPM1, NFE2L2, UNC13B, PGAM2, FGFR1OP2, CREBZF, ELOC, IQSEC2, EP400, SMARCA4, CAPN7, DENND2A, CCDC93, ZNF76, NAAA, S100A2, SENP6, PWWP2A, LGALS3, KLHL24, VPS9D1, TFB1M, TJP1, CDK5RAP3, CDC14B, PSAP, SLAIN1, NDUFAF7, GPSM2, PCSK7, ATP6V1H, ADA2, USP54, SRRM2, TSPOAP1, UBA1, APBB2, LRRC17, FBRSL1, GPS2, ALG13, ST6GAL1, MICALL2, RPL22L1, TDRD3, AKAP13, PRDM2, CERCAM, ZNF444, CEP68, THBS3, SHF, CA11, ATG4C, STX1A, LAS1L, EPB41L2, RPS11, TTC28, IFT80, FLVCR2, CAPN3, FBXL19, TRIM65, ACTN1, ARHGEF7, OBSL1, RAB36, TRIM22, LIMS1, NPIPA8, ANK2, CCND3, PTPRS, PXN, CHKA, DNAH1, SORBS1, MACF1, SIN3B, PTPRN, GLI4, SYNGR1, ASCC2, SCUBE2, GTPBP1, USP34, NBPF26, KIAA0513, TMEM39A, COL16A1, PLA2G6, MAPK11, TOM1L2, MZF1, ENPP2, MRPS6, ARHGAP23, DOT1L, ZNF644, NPIPA3, VEGFA, MDM4, MICAL2, SNX10, GK, CDC42BPA, ANGEL1, SLC26A6, ATP2A2, ROBO2, TBCE, FADS3, U2AF1, GNPDA1, BCAS1, RABGEF1, OS9, POPDC2, GRIA2, RSF1, PFKFB2, NKTR, CLASRP, POM121C, CLK2, ULK3, COQ4, HMGB1, KCNMA1, ZC3H11A, SHANK3, PRKCZ, FGFR2, CAPN2, CDK10, SCRN2, YJEFN3, CADPS2, DENND1A, AKAP8L, EEF1D, DMTF1, ZNF331, ZMYND8, ASIC4, DDX6, POLL, PSPC1, UBC, SEPTIN4, L3HYPDH, RNH1, PRKAA1, TLK2, KALRN, ACTB, WDFY3, PLOD2, NINJ2, SEMA4D, SNAP25, CTNND2, MIER1, MYO10, DTNA, CAPN10, TANC1, SGIP1, SPDYA, RNF38, FAT1, VARS2, CEP112, TMEM267, STAG3, RDH13, TFDP2, NEURL4, NBPF15, SPIN1, KCTD6, PGPEP1, PAN2, NCOR2, MAPK12, CELF2, ABCA1, TLE2, LHPP, ARPC4, DOCK9
Column: 13059_2021_2259_MOESM8_ESM.xlsx-TCGA-Gene_Name

Genes (430): COX20, C6orf89, MAPT, TPD52, NPL, CFLAR, NPTN, CAMSAP2, CADPS, EWSR1, PSIP1, SCYL2, PHYKPL, RPLP1, ANOS1, KIF21A, ATP2A2, MAT2A, OSBPL9, CAMK2G, PARK7, NDRG4, RCAN1, MAPRE3, SH3GLB2, TMEM138, RBM42, KIAA0319L, U2AF1, WDR6, METTL3, TNC, DMTF1, DHRS3, SCRIB, ZNF655, MAPRE2, RRBP1, SREBF1, UBE2D3, ZNF532, C11orf24, DLG4, RBCK1, APLP2, FGFR1OP2, CD46, PAQR6, HSPH1, SNU13, LUC7L3, MEF2C, CCDC90B, CPNE1, SYTL2, LSAMP, DEF8, ABLIM1, CLDND1, CKLF, MINK1, CLASP2, PGAM2, MACROH2A1, NCKAP1, CC2D2A, SRSF5, UHRF2, DLGAP4, PIGF, FASTK, ITPKB, DNM1L, RNF123, ZNF880, PDXK, SRPK2, MYL6, CHI3L2, TOR1AIP2, SLC35F5, TRIM47, AZI2, PCGF5, MRPL24, PABPC4, BRAT1, POMZP3, P4HTM, RTN4, IFFO1, MPPE1, CLTA, MYO9B, NKAIN4, FKBP15, SHTN1, TNPO1, FUS, PICALM, TSEN15, KIF2A, COG1, TRAPPC12, CABIN1, TAF1D, CERCAM, SMG9, PBX1, HDAC1, MADD, RAB3GAP1, MAGI1, DGKG, NFASC, TMEM165, LMO3, CSTPP1, TIA1, EFHC1, SCAND1, SULF2, DHX30, TSR1, PHLDB1, PCBP2, MIA3, RBM4, AUP1, RAPGEF1, CD47, CP, RGMA, IWS1, NAV1, LRRFIP2, RRN3, KAT5, CFAP298, FNBP1, SPART, RNH1, TRAP1, CYREN, MARK4, SLAIN1, FYN, DTNA, LTBP3, DCN, MYLK, LARP6, UBC, SRSF7, RNPS1, ARG2, NTRK3, ACIN1, EIF4G3, IFT38, FIP1L1, HNRNPA2B1, SLC39A10, RUFY3, GRIA2, MEGF8, ELMO2, TJP1, APC, CCDC88A, UBB, EFCAB14, ANK2, KIF1B, AP2A1, CD163, DDX60L, PKM, MAGI2, ATP2B4, TRIM9, ABI2, HMGN2, MAPK9, ZSCAN18, COL16A1, PFN2, ACP1, AK1, COA5, KCTD17, NCAM1, FN1, SPOCD1, KMT5B, IL1RAP, RSRP1, CREM, MAPK10, RASSF4, GIT2, PON2, PCCA, CYRIB, AHCYL1, NRXN2, RAB9A, SMAP1, ATP6V0A1, CHID1, GOLIM4, AGFG2, ERCC1, DNAJB2, INF2, CAST, MTMR10, CLK1, MYO1B, TRPT1, SEMA6A, FMN2, BSCL2, RTN1, DBN1, TCTN1, ZBED11, ADGRG1, HLA-DRB1, ATP6V1H, SPAST, POLR2J3, ASPH, NT5C2, NOL3, GFAP, PKIG, ZFP62, DDX39B, NDRG2, ARHGEF12, HNRNPD, CDC16, DDX5, LSS, PEX19, ATP2B1, GNG12, ZFAND6, TRA2A, SUN1, RBM23, IST1, MBP, SYN2, MORF4L2, PNISR, NCDN, DALRD3, AVL9, RAB6A, MAP4K4, MYADM, NEO1, TJP2, RUFY2, PLD3, AURKAIP1, EPHX1, ATRN, TTLL3, SUPT7L, NELFE, APBA2, AGRN, COPG2, CHD2, DLG1, USP5, KIAA1191, ANAPC13, ATP9A, ADGRB2, EIF4G1, PTPRS, RHOC, VPS52, MSR1, MARK3, BUB3, REEP2, AP1B1, WDFY3, GSTM2, DCUN1D4, SEPTIN9, CFAP126, DNAJC7, OSGEP, RBM14-RBM4, RPL17, NDUFAF6, TRIP12, MFF, RBFOX2, HMGN3, CEBPZOS, PTPRZ1, FANCL, SLC12A2, FEZ2, SNRNP70, ATP9B, SFPQ, PTCD3, TRIM41, CHN1, PTPRF, RAP1GDS1, CKLF-CMTM1, CAMTA1, FBXO7, TTC17, R3HDM2, LIMCH1, ANXA7, ARID4B, TPM2, HNRNPDL, RHOT1, FLNA, GIPC1, GPM6A, GPAT2, KANSL2, WAC, PHF10, CLTB, OLA1, ZNF462, GAS7, PSD3, EXOC7, ADD1, ADAM15, STYXL1, PHF11, DNM2, ACO1, CUTA, EPB41L1, QTRT1, MAP2, MCTS1, PTK2, PARD3, DPM2, DCTN1, TPM3, GPR137, ITGB2, MFSD12, BBS2, EPB41L2, ARHGEF7, CALD1, SORBS1, DST, EPN1, ARAP1, AHNAK, TIMM8B, ORMDL1, RPL14, NASP, INTS10, FBRS, RPL41, CD151, DPY19L4, DNALI1, GLS, FAM107A, CNR1, C18orf32, PRUNE2, EPB41L3, NDUFS5, TYMS, PPIA, DVL1, MYO5A, PPP2R5C, TRIM22, CDC42BPA, RAB11FIP3, SNX10, MAPKAP1, BIN1, LAMP2, TRIP6, MYO18A, PSRC1, MYO6, APRT, SRR, IMMT, FASTKD4, ATG13, INO80E, EIF4A2, CXXC5, GSN, MOBP, WSB1, SEPTIN3, HARS2, CERT1, TPM1, SYT11, LOC102724594, PPP4R3B, SERF1A, CLU, OGFOD1, ACADVL, SRSF2, PPP3CA, CTSC, CD276
Column: 13059_2021_2259_MOESM8_ESM.xlsx-INCB-Gene_Name

Paper: PMC7835670
